Paper: PMC11217270 (part 1 of 2)
Gene lists read by software from the paper's tables and supplementary files (Rummagene). Names were converted to human gene symbols, whatever the organism studied; row order is not kept.

Column: 41598_2024_65945_MOESM2_ESM.xlsx-Cl1-gene_id
Genes (796): A2ML1, AADAC, AASS, ABCA10, ABCA12, ABCA4, ABCB4, ABCC6, ABCC9, ABCG2, ABHD12B, ACE2, ACOT11, ACOXL, ACRBP, ACSL5, ACTA2, ADAMTS1, ADAMTS3, ADAMTS7, ADGRF1, ADGRF4, ADGRL3, ADRA1B, AGR2, AK4, AKAP3, AKAP5, AKR1B10, AKR1B15, ALDH3B2, ALOXE3, ALPG, ALPK2, ALPL, ALPP, ALX4, AMOTL2, ANGPTL4, ANK2, ANK3, ANKRD1, ANKRD2, ANKRD33B, ANKRD63, ANO7, ANTXR2, APCDD1L, APOBEC3B, APOBEC3G, APOD, APOL1, ARAP2, AREG, ARG2, ARHGAP22, ARHGAP24, ARHGAP6, ARHGAP8, ARID5B, ARL11, ARSD, ARSI, ARTN, ASB2, ASNS, ASPG, ATP1A3, ATP8A2, ATXN7, B4GALNT2, BAALC, BAIAP3, BBS5, BCL2L10, BCO1, BEGAIN, BLNK, BMERB1, BMF, BMP2, BMP5, BMP6, BNIPL, BOC, BORCS8, C10orf67, C19orf38, C1QL4, C1orf53, C2CD4A, C5orf34, C7orf57, C8orf88, CA12, CA9, CABP1, CACNA1G, CACNA2D1, CACNA2D3, CACNG4, CALB2, CALCRL, CAMK2A, CAPRIN2, CAPS, CAPSL, CARNS1, CASP14, CCDC110, CCDC184, CCDC187, CCL25, CCM2L, CCN5, CCND2, CCNO, CCR3, CD24, CD72, CDC42EP5, CDH11, CDH23, CDH8, CDHR1, CEL, CFAP46, CFH, CFHR3, CHAC1, CHD5, CHFR, CHGB, CHN1, CHRNA9, CHST1, CHSY3, CIMIP2B, CLCA2, CLCN4, CLCNKB, CLDN1, CLDN2, CLDN9, CLEC7A, CLIC3, CMPK2, CMYA5, CNIH2, COL13A1, COL16A1, COL5A2, COLEC11, COX6B2, CPA6, CPEB1, CPZ, CREB3L3, CRISPLD1, CROT, CRYAB, CSDC2, CSF1R, CSGALNACT1, CSPG4, CSPG5, CTSH, CTSO, CX3CL1, CXCL1, CXCL14, CXXC5, CXorf49, CYP1A1, CYP24A1, CYP26A1, CYP27B1, CYP3A7, CYP4B1, DAB2, DACT1, DAPL1, DCLK2, DDIT3, DDX47, DEGS1, DENND2A, DIO2, DIPK1B, DLC1, DLL3, DLX2, DLX3, DMGDH, DMRT1, DMRT2, DNAH11, DNAH9, DNAJC6, DNM3, DOCK2, DOCK4, DOCK8, DPP4, DPP6, DRC11, DSC1, DTX4, DUSP1, DUSP13B, DUSP4, ECM1, ECM2, EDA, EDAR, EDARADD, EDNRA, EGLN3, EGR1, EGR3, ELFN1, ELL3, ELMOD1, EMP3, EMX2, ENAH, ENC1, ENKUR, EPHX1, EPN3, EPOR, EPS8, EVPLL, EVX1, FAM110D, FAM111B, FAM151A, FAM167A, FAM178B, FAM221A, FAM43B, FAM86B1, FAT4, FBN1, FBXO48, FCHO1, FERMT3, FEZ1, FGF19, FGFR4, FHDC1, FHL1, FKBP7, FLG, FLRT3, FLT4, FN1, FOS, FOSB, FOXD3, FOXN1, FOXP2, FOXQ1, FSD1, FST, FUS, FUZ, FZD10, GABRE, GAL3ST2, GAP43, GATA6, GBP2, GBP4, GBP5, GCNA, GCOM1, GDF15, GFPT2, GGT6, GIPR, GJA1, GJA3, GJB6, GJC1, GLDC, GLI1, GLRA3, GM2A, GMPR, GNG11, GPA33, GPM6A, GPNMB, GPR146, GPR15LG, GPR176, GPR37, GPR63, GPR78, GPSM3, GPX7, GPX8, GREP1, GRIN2C, GRM2, GSDME, GSN, GSTM3, H1-0, H1-10, H2AC25, H2BC11, H2BC17, H2BC26, H2BC9, H4C15, HACD4, HAND2, HBEGF, HDAC9, HECW2, HEPHL1, HES7, HKDC1, HLA-DOB, HLX, HMGCS2, HMX2, HOXA13, HOXD10, HOXD11, HOXD13, HOXD8, HR, HRNR, HS3ST3A1, HS3ST5, HSD17B11, HSPA2, ID2, IFI27, IGFBP3, IGFBP5, IGFBP7, IGFL2, IGFL3, IKZF2, IL11, IL1A, IL1B, IL1R2, IL24, IL31RA, IL33, IL36RN, IL7, INHBA, INHBE, IQCM, IQSEC3, ISL2, ISM1, ITGB6, ITGBL1, IVL, JAM2, KCNH4, KCNJ11, KCNJ9, KCNK3, KCNMA1, KCNQ2, KCP, KCTD11, KIAA0319, KIF21B, KLF9, KLHDC7A, KLK1, KLK11, KLK7, KMO, KRT1, KRT15, KRT16, KRT3, KRT33A, KRT36, KRT38, KRT4, KRT7, KRT80, KRT84, KYAT1, LAG3, LAMA4, LAMB4, LBH, LCK, LCN2, LGALS7, LGALS7B, LGALS8, LGALS9, LHX3, LIMCH1, LIX1L, LMO1, LNP1, LOC122526780, LOC124902694, LOC124904411, LOC124904542, LOX, LRATD1, LRIG1, LRP1B, LSAMP, LTB, LY6D, LY6G5B, LYNX1, LYPD2, LZTS1, MACC1, MAF, MAFB, MAP7D2, MAPK4, MARCHF4, MATN2, MB, MCHR1, MEF2C, MEGF11, MEIOB, MERTK, MEX3B, MFAP3L, MFAP4, MMP13, MMP19, MMRN2, MRAS, MSMB, MUC1, MUC16, MUC20, MX2, MXD3, MXRA5, MYADM, MYH15, MYO1G, MYO7B, MYOM1, NALF2, NAV3, NBEA, NEBL, NECAB1, NECAB2, NECTIN4, NEDD9, NFKB2, NFKBIE, NID1, NIPAL2, NKAIN4, NKD1, NKD2, NKX6-1, NLGN4X, NMNAT2, NNAT, NOTCH3, NOVA2, NPIPB2, NPM3, NPSR1, NPY1R, NR1D1, NR2F1, NTNG2, NTRK1, NUPR1, NYNRIN, ODAD3, OLFML2A, OLFML3, OPRK1, OR2B6, OVOL1, PAAF1, PALD1, PAMR1, PAX5, PCDH12, PCDHB3, PCDHGA3, PCK2, PDE1C, PDE3A, PDE3B, PDE4A, PDE5A, PDE7B, PDK1, PDK3, PDLIM3, PDZK1, PFKFB3, PGLYRP3, PGLYRP4, PHF24, PHLDA1, PHLPP2, PIK3AP1, PIK3R3, PITPNM3, PLA2G4A, PLA2G4E, PLA2G4F, PLAG1, PLEKHA6, PLPP1, PLXDC2, PLXNA2, PNCK, POLR2J3, POU5F1, PPFIA4, PPM1E, PPM1H, PPM1M, PPM1N, PPP1R1B, PPP1R3C, PPP4R4, PRDM12, PRDM8, PRICKLE2, PRKAG3, PROC, PROCR, PROM2, PRPH, PRR15L, PRR16, PRRG4, PRSS8, PRTFDC1, PRUNE2, PSAPL1, PSAT1, PSCA, PSEN2, PSG4, PSG5, PTGS2, PTHLH, PTPRB, PTPRH, PTPRM, PTPRN, PTPRR, PYGM, PYY, QRFP, QTGAL, RAB39A, RAB3A, RAB7B, RAET1E, RAPGEF4, RASGRF1, RASSF10, RASSF4, RBP3, RCN3, RELB, RELN, RGMA, RGS17, RHOBTB3, RIMKLA, RIPK3, RIPK4, RIPOR2, RIPOR3, RND1, RNF144A, RNF150, RNF223, ROBO3, RORB, RORC, ROS1, RPL3L, RSAD2, RSPO4, RTL10, RTL9, RTN1, RTN2, RUMY2, RUMY4, RXRA, RYR3, S100A14, S100A4, S100A8, S100A9, S100P, SACK1A, SACS, SAMD11, SAMD5, SAXO5, SC5D, SCCPDH, SCGB3A2, SCGN, SCIN, SCNN1B, SDCBP2, SDR9C7, SEL1L, SEL1L3, SEMA3C, SERPINA1, SERPINB2, SERPINE2, SERPINI1, SERTAD4, SHANK1, SHANK2, SHE, SHISA2, SHOX2, SIK1, SLC12A3, SLC13A2, SLC15A3, SLC1A3, SLC1A6, SLC22A3, SLC24A3, SLC25A21, SLC25A41, SLC25A48, SLC29A2, SLC29A3, SLC2A1, SLC2A4, SLC34A3, SLC43A1, SLC45A1, SLC47A2, SLC6A15, SLC6A20, SLC7A11, SLC7A2, SLFNL1, SLURP1, SMAD6, SMAD7, SMAD9, SMIM29, SMIM35, SMIM5, SMN1, SNAP25, SNAPC2, SNCB, SNCG, SOAT2, SOBP, SP6, SPAG17, SPDYE2, SPDYE2B, SPDYE6, SPINK6, SPMIP1, SPNS2, SPOCK3, SPRR1A, SPRR3, SPTLC3, SPTSSB, SRPX, ST3GAL1, ST8SIA4, STARD6, STC2, STON2, SULT1C2, SULT1E1, SUN3, SUSD2, SYDE1, SYK, SYNGR3, SYT12, SYT7, TBC1D10C, TCAF2, TDRD5, TEDC2, TEK, TENM2, TENT5A, TENT5B, TERT, TEX101, TEX19, TGM5, THAP10, THBS4, THEM5, TLX1, TMC4, TMC5, TMEM139, TMEM156, TMEM225B, TMEM254, TMEM74, TMEM79, TMEM89, TMEM92, TMPRSS13, TMPRSS2, TMPRSS4, TMT1A, TNFAIP3, TNFRSF19, TNFRSF9, TNNI3, TNNT3, TOM1L2, TOMM5, TPM1, TRIB3, TRIM17, TRIM2, TRIM22, TRIM7, TRPC6, TRPV2, TRPV6, TSC22D3, TSPAN1, TSPAN10, TSPAN18, TUBA3D, TUBE1, TULP1, TWIST1, TXK, UBA7, UCHL1, ULBP1, UNC13D, UNC5A, UNC5B, UPK2, UPK3B, UPP1, VAV3, VCAN, VGF, VGLL1, VILL, VIM, VIT, VSTM2L, VTCN1, WFDC3, WNT3A, WNT5A, XAF1, YBX2, YPEL1, ZBED1, ZBED2, ZBTB7C, ZEB1, ZFHX4, ZG16, ZNF311, ZNF547, ZNF704, ZNF750

Column: 41598_2024_65945_MOESM2_ESM.xlsx-Cl1-gene_name
Genes (791): A2ML1, AADAC, AASS, ABCA10, ABCA12, ABCA4, ABCB4, ABCC6, ABCC9, ABCG2, ABHD12B, ACE2, ACOT11, ACOXL, ACRBP, ACSL5, ACTA2, ADAMTS1, ADAMTS3, ADAMTS7, ADGRF1, ADGRF4, ADGRL3, ADRA1B, AGR2, AK4, AKAP3, AKAP5, AKR1B10, AKR1B15, ALDH3B2, ALOXE3, ALPG, ALPK2, ALPL, ALPP, ALX4, AMOTL2, ANGPTL4, ANK2, ANK3, ANKRD1, ANKRD2, ANKRD33B, ANKRD63, ANO7, ANTXR2, APCDD1L, APOBEC3B, APOBEC3G, APOD, APOL1, ARAP2, AREG, ARG2, ARHGAP22, ARHGAP24, ARHGAP6, ARHGAP8, ARID5B, ARL11, ARSD, ARSI, ARTN, ASB2, ASNS, ASPG, ATP1A3, ATP8A2, ATXN7, B4GALNT2, BAALC, BAIAP3, BBS5, BCL2L10, BCO1, BEGAIN, BLNK, BMERB1, BMF, BMP2, BMP5, BMP6, BNIPL, BOC, BORCS8, C10orf67, C19orf38, C1QL4, C1orf53, C2CD4A, C5orf34, C7orf57, C8orf88, CA12, CA9, CABP1, CACNA1G, CACNA2D1, CACNA2D3, CACNG4, CALB2, CALCRL, CAMK2A, CAPRIN2, CAPS, CAPSL, CARNS1, CASP14, CCDC110, CCDC184, CCDC187, CCL25, CCM2L, CCN5, CCND2, CCNO, CCR3, CD24, CD72, CDC42EP5, CDH11, CDH23, CDH8, CDHR1, CEL, CFAP46, CFH, CFHR3, CHAC1, CHD5, CHFR, CHGB, CHN1, CHRNA9, CHST1, CHSY3, CIMIP2B, CLCA2, CLCN4, CLCNKB, CLDN1, CLDN2, CLDN9, CLEC7A, CLIC3, CMPK2, CMYA5, CNIH2, COL13A1, COL16A1, COL5A2, COLEC11, COX6B2, CPA6, CPEB1, CPZ, CREB3L3, CRISPLD1, CROT, CRYAB, CSDC2, CSF1R, CSGALNACT1, CSPG4, CSPG5, CTSH, CTSO, CX3CL1, CXCL1, CXCL14, CXXC5, CXorf49, CYP1A1, CYP24A1, CYP26A1, CYP27B1, CYP3A7, CYP4B1, DAB2, DACT1, DAPL1, DCLK2, DDIT3, DDX47, DEGS1, DENND2A, DIO2, DIPK1B, DLC1, DLL3, DLX2, DLX3, DMGDH, DMRT1, DMRT2, DNAH11, DNAH9, DNAJC6, DNM3, DOCK2, DOCK4, DOCK8, DPP4, DPP6, DRC11, DSC1, DTX4, DUSP1, DUSP4, ECM1, ECM2, EDA, EDAR, EDARADD, EDNRA, EGLN3, EGR1, EGR3, ELFN1, ELL3, ELMOD1, EMP3, EMX2, ENAH, ENC1, ENKUR, EPHX1, EPN3, EPOR, EPS8, EVPLL, EVX1, FAM110D, FAM111B, FAM151A, FAM167A, FAM178B, FAM221A, FAM43B, FAM86B1, FAT4, FBN1, FBXO48, FCHO1, FERMT3, FEZ1, FGF19, FGFR4, FHDC1, FHL1, FKBP7, FLG, FLRT3, FLT4, FN1, FOS, FOSB, FOXD3, FOXN1, FOXP2, FOXQ1, FSD1, FST, FUS, FUZ, FZD10, GABRE, GAL3ST2, GAP43, GATA6, GBP2, GBP4, GBP5, GCNA, GCOM1, GDF15, GFPT2, GGT6, GIPR, GJA1, GJA3, GJB6, GJC1, GLDC, GLI1, GLRA3, GM2A, GMPR, GNG11, GPA33, GPM6A, GPNMB, GPR146, GPR15LG, GPR176, GPR37, GPR63, GPR78, GPSM3, GPX7, GPX8, GREP1, GRIN2C, GRM2, GSDME, GSN, GSTM3, H1-0, H1-10, H2AC25, H2BC11, H2BC17, H2BC26, H2BC9, H4C15, HACD4, HAND2, HBEGF, HDAC9, HECW2, HEPHL1, HES7, HKDC1, HLA-DOB, HLX, HMGCS2, HMX2, HOXA13, HOXD10, HOXD11, HOXD13, HOXD8, HR, HRNR, HS3ST3A1, HS3ST5, HSD17B11, HSPA2, ID2, IFI27, IGFBP3, IGFBP5, IGFBP7, IGFL2, IGFL3, IKZF2, IL11, IL1A, IL1B, IL1R2, IL24, IL31RA, IL33, IL36RN, IL7, INHBA, INHBE, IQCM, IQSEC3, ISL2, ISM1, ITGB6, ITGBL1, IVL, JAM2, KCNH4, KCNJ11, KCNJ9, KCNK3, KCNMA1, KCNQ2, KCP, KCTD11, KIAA0319, KIF21B, KLF9, KLHDC7A, KLK1, KLK11, KLK7, KMO, KRT1, KRT15, KRT16, KRT3, KRT33A, KRT36, KRT38, KRT4, KRT7, KRT80, KRT84, KYAT1, LAG3, LAMA4, LAMB4, LBH, LCK, LCN2, LGALS7, LGALS7B, LGALS8, LGALS9, LHX3, LIMCH1, LIX1L, LMO1, LNP1, LOX, LRATD1, LRIG1, LRP1B, LSAMP, LTB, LY6D, LY6G5B, LYNX1, LYPD2, LZTS1, MACC1, MAF, MAFB, MAP7D2, MAPK4, MARCHF4, MATN2, MB, MCHR1, MEF2C, MEGF11, MEIOB, MERTK, MEX3B, MFAP3L, MFAP4, MMP13, MMP19, MMRN2, MRAS, MSMB, MUC1, MUC16, MUC20, MX2, MXD3, MXRA5, MYADM, MYH15, MYO1G, MYO7B, MYOM1, NALF2, NAV3, NBEA, NEBL, NECAB1, NECAB2, NECTIN4, NEDD9, NFKB2, NFKBIE, NID1, NIPAL2, NKAIN4, NKD1, NKD2, NKX6-1, NLGN4X, NMNAT2, NNAT, NOTCH3, NOVA2, NPIPB2, NPM3, NPSR1, NPY1R, NR1D1, NR2F1, NTNG2, NTRK1, NUPR1, NYNRIN, ODAD3, OLFML2A, OLFML3, OPRK1, OR2B6, OVOL1, PAAF1, PALD1, PAMR1, PAX5, PCDH12, PCDHB3, PCDHGA3, PCK2, PDE1C, PDE3A, PDE3B, PDE4A, PDE5A, PDE7B, PDK1, PDK3, PDLIM3, PDZK1, PFKFB3, PGLYRP3, PGLYRP4, PHF24, PHLDA1, PHLPP2, PIK3AP1, PIK3R3, PITPNM3, PLA2G4A, PLA2G4E, PLA2G4F, PLAG1, PLEKHA6, PLPP1, PLXDC2, PLXNA2, PNCK, POLR2J3, POU5F1, PPFIA4, PPM1E, PPM1H, PPM1M, PPM1N, PPP1R1B, PPP1R3C, PPP4R4, PRDM12, PRDM8, PRICKLE2, PRKAG3, PROC, PROCR, PROM2, PRPH, PRR15L, PRR16, PRRG4, PRSS8, PRTFDC1, PRUNE2, PSAPL1, PSAT1, PSCA, PSEN2, PSG4, PSG5, PTGS2, PTHLH, PTPRB, PTPRH, PTPRM, PTPRN, PTPRR, PYGM, PYY, QRFP, QTGAL, RAB39A, RAB3A, RAB7B, RAET1E, RAPGEF4, RASGRF1, RASSF10, RASSF4, RBP3, RCN3, RELB, RELN, RGMA, RGS17, RHOBTB3, RIMKLA, RIPK3, RIPK4, RIPOR2, RIPOR3, RND1, RNF144A, RNF150, RNF223, ROBO3, RORB, RORC, ROS1, RPL3L, RSAD2, RSPO4, RTL10, RTL9, RTN1, RTN2, RUMY2, RUMY4, RXRA, RYR3, S100A14, S100A4, S100A8, S100A9, S100P, SACK1A, SACS, SAMD11, SAMD5, SAXO5, SC5D, SCCPDH, SCGB3A2, SCGN, SCIN, SCNN1B, SDCBP2, SDR9C7, SEL1L, SEL1L3, SEMA3C, SERPINA1, SERPINB2, SERPINE2, SERPINI1, SERTAD4, SHANK1, SHANK2, SHE, SHISA2, SHOX2, SIK1, SLC12A3, SLC13A2, SLC15A3, SLC1A3, SLC1A6, SLC22A3, SLC24A3, SLC25A21, SLC25A41, SLC25A48, SLC29A2, SLC29A3, SLC2A1, SLC2A4, SLC34A3, SLC43A1, SLC45A1, SLC47A2, SLC6A15, SLC6A20, SLC7A11, SLC7A2, SLFNL1, SLURP1, SMAD6, SMAD7, SMAD9, SMIM29, SMIM35, SMIM5, SMN1, SNAP25, SNAPC2, SNCB, SNCG, SOAT2, SOBP, SP6, SPAG17, SPDYE2, SPDYE2B, SPDYE6, SPINK6, SPMIP1, SPNS2, SPOCK3, SPRR1A, SPRR3, SPTLC3, SPTSSB, SRPX, ST3GAL1, ST8SIA4, STARD6, STC2, STON2, SULT1C2, SULT1E1, SUN3, SUSD2, SYDE1, SYK, SYNGR3, SYT12, SYT7, TBC1D10C, TCAF2, TDRD5, TEDC2, TEK, TENM2, TENT5A, TENT5B, TERT, TEX101, TEX19, TGM5, THAP10, THBS4, THEM5, TLX1, TMC4, TMC5, TMEM139, TMEM156, TMEM225B, TMEM254, TMEM74, TMEM79, TMEM89, TMEM92, TMPRSS13, TMPRSS2, TMPRSS4, TMT1A, TNFAIP3, TNFRSF19, TNFRSF9, TNNI3, TNNT3, TOM1L2, TOMM5, TPM1, TRIB3, TRIM17, TRIM2, TRIM22, TRIM7, TRPC6, TRPV2, TRPV6, TSC22D3, TSPAN1, TSPAN10, TSPAN18, TUBA3D, TUBE1, TULP1, TWIST1, TXK, UBA7, UCHL1, ULBP1, UNC13D, UNC5A, UNC5B, UPK2, UPK3B, UPP1, VAV3, VCAN, VGF, VGLL1, VILL, VIM, VIT, VSTM2L, VTCN1, WFDC3, WNT3A, WNT5A, XAF1, YBX2, YPEL1, ZBED1, ZBED2, ZBTB7C, ZEB1, ZFHX4, ZG16, ZNF311, ZNF547, ZNF704, ZNF750

Column: 41598_2024_65945_MOESM2_ESM.xlsx-Cl10-gene_id
Genes (1469): AADACL3, AASS, ABAT, ABCA12, ABCA4, ABCB5, ABCC9, ABCG2, ABHD12B, ABLIM3, ACHE, ACOT11, ACOT4, ACOX2, ACOX3, ACOXL, ACP3, ACP5, ACRBP, ACSL5, ACSM3, ACTA2, ACTBL2, ACTRT3, ACY3, ADA, ADAM19, ADAM20, ADAM28, ADAMTS15, ADAMTS2, ADAMTS20, ADAMTS3, ADAMTS7, ADAMTSL3, ADAMTSL4, ADGRF1, ADGRF4, ADGRL2, ADGRL3, ADORA1, ADPRH, AFAP1, AGBL2, AGMAT, AGPAT4, AJM1, AK7, AK8, AKAP5, AKR1B10, AKR1B15, ALG10B, ALK, ALOX15B, ALPG, ALPK1, ALPK2, ALPP, ANK1, ANKK1, ANKMY2, ANKRD1, ANKRD2, ANKRD44, ANO2, ANTXR2, ANXA2R, ANXA3, ANXA6, AP3S2, AP4S1, APCDD1, APCDD1L, APOBEC3B, APOBEC3G, APOBEC3H, APOD, ARAP2, ARC, AREG, ARHGAP18, ARHGAP22, ARHGEF25, ARHGEF26, ARID5B, ARL14EPL, ARL9, ARMC5, ARNT2, ARRB1, ARTN, ASCL2, ASIC1, ASIC4, ASNS, ATF4, ATF5, ATG16L2, ATOH8, ATP1A3, ATP5MC2, ATP5ME, ATXN7, AVEN, AVPR2, B3GLCT, B3GNT7, B4GALNT2, B4GALNT4, BAAT, BAIAP3, BAMBI, BCAS3, BCDIN3D, BCL2L10, BCLAF1P2, BCORL1, BDH1, BDKRB1, BEGAIN, BIK, BLNK, BLVRA, BMP2, BMPER, BOC, BORCS7, BRPF3, BTG4, BTK, C10orf67, C12orf60, C17orf58, C1GALT1, C1QL4, C1S, C1orf94, C2CD4A, C7orf57, C8G, C8orf88, CACNA1E, CACNA1F, CACNA1G, CACNA1H, CACNA2D1, CACNA2D3, CADM1, CALCRL, CAP2, CAPS2, CARD10, CARD6, CARD9, CARNS1, CASP10, CATSPERB, CAVIN2, CAVIN4, CBX7, CBY1, CBY2, CCBE1, CCDC110, CCDC126, CCDC149, CCDC166, CCDC169, CCDC171, CCDC177, CCDC184, CCDC191, CCDC33, CCDC80, CCDC86, CCL17, CCL2, CCL22, CCL26, CCL5, CCN1, CCN2, CCND2, CCNE2, CCNO, CCRL2, CCZ1B, CD163L1, CD177, CD24, CD55, CD70, CD72, CD96, CDC42BPG, CDC42EP1, CDC42EP3, CDH23, CDH5, CDHR1, CDK5R2, CDK6, CDO1, CEACAM5, CECR2, CELSR3, CEND1, CENPH, CETP, CFAP144, CFAP410, CFAP44, CFAP45, CFH, CFHR3, CGB8, CHAC1, CHCHD10, CHCHD2, CHEK2, CHFR, CHLSN, CHN1, CHRD, CHRM4, CHRNA9, CHST1, CILP2, CIMAP1C, CIMIP2B, CLCA2, CLDN1, CLDN9, CLEC1A, CLEC7A, CLEC9A, CLIC2, CLMN, CMPK2, CMTM8, CNTN2, CNTNAP2, COL13A1, COL16A1, COL24A1, COL28A1, COLGALT2, COX6B2, COXFA4, CPA4, CPA5, CPE, CPLANE1, CPM, CPSF7, CPVL, CRACD, CRB2, CREB3L3, CRIP2, CRLF1, CRLF2, CRMP1, CROT, CRYAB, CRYBB3, CRYBG2, CRYGS, CSAG2, CSDC2, CSF1, CSF2, CSPG4, CX3CL1, CXCL14, CXCL8, CYCS, CYFIP2, CYGB, CYP17A1, CYP1B1, CYP26A1, CYP27B1, CYP27C1, CYP2B6, CYP3A7, CYP4B1, CYS1, CYTH4, DACT1, DAPK1, DBP, DCAKD, DCBLD1, DCHS1, DCP1B, DCST2, DDIT3, DDIT4, DDX60, DEMA1, DEXI, DGKA, DGKQ, DHFR, DHRSX, DIO2, DIO3, DKKL1, DLC1, DLG4, DLG5, DLK1, DLX1, DLX2, DLX3, DMBT1, DMC1, DMGDH, DNAH6, DNAJA1, DNAJC22, DNAJC6, DNAL4, DNASE1L2, DNM1, DOCK2, DOCK3, DOCK8, DOCK9, DOK3, DPF3, DPH5, DPP6, DPY19L1, DRAM1, DSG4, DTX1, DUSP18, DUSP2, DUSP6, DYNC1I1, DYNC2LI1, E2F1, E2F5, EBF4, ECI2, ECM2, ECT2, EDAR, EDIL3, EDN1, EFCAB5, EFNB3, EHD1, EHHADH, EIF2A, EIF3CL, ELAVL2, ELFN1, EME1, EME2, EMID1, EML2, EMP3, EMX2, EN1, ENC1, ENPP1, EOMES, EPC2, EPHA4, EPHX4, EPOR, ERICH2, ERMARD, ERN1, ERO1B, ESPN, ESPNL, ESRRB, EVA1A, EXOC3L4, EXOG, FADS2, FAIM, FAM111A, FAM111B, FAM131C, FAM13B, FAM151A, FAM167A, FAM174B, FAM209B, FAM20C, FAM220A, FAM221A, FAM222A, FAM227A, FAM86B1, FAM86B2, FAT1, FAT3, FAT4, FBXL5, FBXO16, FBXO24, FBXO36, FBXO39, FBXO48, FCGBP, FCHO1, FDXR, FEN1, FER1L5, FER1L6, FERMT1, FEZ1, FGD3, FGF13, FGF19, FGF22, FGFBP1, FGFR2, FGFR4, FGFRL1, FHOD3, FILIP1L, FJX1, FKBP11, FKBP14, FKBP7, FLG, FLRT1, FLRT2, FLRT3, FLT4, FN1, FN3K, FNDC4, FOS, FOXD3, FOXD4, FOXF2, FOXP2, FOXP3, FOXQ1, FRA10AC1, FRK, FRMD3, FRMD8, FRMPD1, FRY, FSCN1, FSTL4, FUS, FUT3, FYB1, FZD1, FZD4, GAA, GAB2, GABRA3, GABRE, GAK, GALK1, GALNT12, GARIN1A, GARIN2, GARS1, GATA2, GATA6, GBP1, GBP5, GCNT2, GCOM1, GDF15, GDPD1, GFPT2, GGT6, GJA3, GJB6, GJB7, GJC2, GKAP1, GLDC, GLI1, GLRA3, GLS, GLYATL1, GLYATL2, GM2A, GNG11, GNG13, GNRHR, GPC2, GPLD1, GPM6A, GPM6B, GPR137C, GPR155, GPR15LG, GPR162, GPR37, GPR63, GPR68, GPRASP1, GPSM3, GPX3, GRAMD2B, GRAP, GRB10, GREB1L, GREP1, GRID2IP, GRIK2, GRK7, GSDMB, GSDME, GSTA4, GSTM3, GUCA1B, GUCY2D, GULP1, H1-0, H1-10, H2AC13, H2AC20, H2AC25, H2BC12, H3C10, H4C8, H4C9, HAAO, HACD4, HAND2, HAPLN2, HAS2, HAUS3, HCAR2, HCAR3, HCN4, HDAC9, HEATR4, HECW2, HEPHL1, HES7, HHIPL1, HHIPL2, HIPK3, HMCN1, HMGCL, HMGCLL1, HMMR, HOXA1, HOXA11, HOXA2, HOXA9, HOXB8, HOXC13, HOXD8, HPCA, HPCAL4, HPDL, HPGD, HPS3, HPS4, HR, HRH2, HRNR, HS3ST3A1, HS3ST3B1, HS3ST5, HSD17B8, HSPA12B, HSPA1A, HSPA1B, HSPA2, HSPA8, HSPB9, HTRA1, HUNK, ICA1, ICAM1, IFFO2, IFI27, IFNL1, IFNL3, IFT27, IFT38, IFTAP, IGF2BP3, IGFBP3, IGFBP5, IGFBP6, IGFL1, IGFL2, IGFL3, IGFL4, IGSF11, IKBKE, IKZF2, IKZF3, IL11, IL12RB2, IL1A, IL1B, IL1R1, IL1RN, IL20RB, IL24, IL2RB, IL32, IL33, IL7R, ILDR1, IMMP2L, INA, INHBB, INHBE, INSL3, INSM1, INSYN2B, IQCH, IQCM, IQCN, IRS2, ISL2, ISM1, ITGA5, ITGA7, ITGAM, ITGB6, ITGBL1, ITPR2, IVL, JAK3, JAZF1, JPH2, JUN, KANK1, KCND3, KCNG3, KCNH2, KCNH3, KCNJ4, KCNK13, KCNK15, KCNK3, KCNMB4, KCNQ4, KCP, KCTD16, KDM4D, KIAA0319, KIAA0825, KICS2, KIF17, KIF21B, KIF26B, KIRREL2, KITLG, KIZ, KLF1, KLF15, KLF9, KLHDC7A, KLHL30, KLK1, KLK5, KMO, KPLCE, KRT1, KRT16, KRT3, KRT33A, KRT33B, KRT34, KRT37, KRT4, KRT74, KRT75, KRT78, KRT79, KRT8, KRT81, KYNU, L3MBTL3, LAMA4, LAMB4, LARGE2, LASP1NB, LBH, LCA5, LCA5L, LCE3D, LCORL, LDB3, LEKR1, LETMD1, LGALS1, LGALS2, LGALS7B, LGALS9, LHX3, LILRB3, LIMCH1, LIMD2, LINC02798, LIPG, LIX1L, LKAAEAR1, LMBR1L, LMLN, LMTK1, LOC122455342, LOC122526780, LONRF1, LONRF3, LPAR6, LRFN1, LRFN2, LRG1, LRP4, LRPAP1, LRRC73, LRRC9, LSAMP, LSP1, LTB, LYAR, LYLDT1, LYNX1, LYPD1, LZTS1, MAF, MALSU1, MALT1, MAML3, MAN2B2, MANSC4, MAP2, MAP2K6, MAP3K15, MAP3K5, MAPK15, MAPT, MARCHF3, MARCHF4, MARCHF9, MARS1, MARVELD3, MATN2, MC4R, MCAM, MCF2L2, MCHR1, MCMDC2, MDK, MECOM, MED12L, MEF2C, MEGF10, MEGF11, MEIOB, METRNL, METTL25, MEX3A, MFAP2, MFAP3L, MFAP4, MFAP5, MFHAS1, MFNG, MGAM, MGAT4A, MGLL, MIOX, MITF, MLC1, MLF1, MMP1, MMP10, MMP11, MMP13, MMP19, MMP25, MPPED2, MRAS, MRFAP1, MRFAP1L2, MRPS24, MSR1, MSRA, MSX1, MTHFD1L, MTURN, MUC5B, MX1, MX2, MYADM, MYCBPAP, MYL5, MYLK4, MYO15B, MYO1F, MYO1G, MYO7B, MYOM3, MYT1, NAB2, NACAD, NANOS1, NAT1, NAT2, NBEA, NBPF10, NCAM1, NCAPG, NCKAP5, NCOA5, NEB, NEBL, NECAB1, NECTIN3, NECTIN4, NEDD9, NELFA, NELL2, NEU4, NEXN, NFASC, NFE2, NFE2L3, NFIA, NGEF, NICOL1, NIPAL2, NIPSNAP2, NKAIN1, NKD2, NKX2-8, NKX3-2, NKX6-1, NLGN4X, NLRC5, NMB, NMNAT2, NMNAT3, NNAT, NOG, NOTCH3, NOTUM, NOVA2, NPIPB2, NPNT, NPSR1, NPTX1, NPY1R, NR2F1, NR2F2, NR4A1, NRIP3, NRN1, NRXN2, NSG1, NT5C2, NT5M, NTF3, NTN3, NTN5, NTRK1, NUAK1, NUDT1, NUDT11, NUPR1, NUTM2F, NXPH2, NXPH3, NXPH4, OASL, ODAD4, OGDH, OLFML3, OMD, ONECUT1, ONECUT3, OR2H2, OSBP2, OSBPL6, OSGIN1, OTUB2, OTULINL, OXLD1, OXTR, P2RY1, P4HA1, PAAF1, PAGR1, PALD1, PALMD, PALS2, PAMR1, PAN2, PAPPA, PARD3B, PARP14, PARVA, PARVB, PATL2, PCDHGA5, PCDHGA6, PCK2, PCNT, PCSK1, PCSK4, PCSK6, PDCD1LG2, PDE1C, PDE4A, PDE4D, PDE9A, PDGFA, PDGFC, PDGFRL, PDZD4, PDZD7, PFN2, PGBD5, PGLYRP3, PGLYRP4, PHACTR3, PHF21B, PHKG1, PHLDA1, PHLPP2, PI3, PIGV, PIK3AP1, PIK3IP1, PIR, PITPNM3, PITX3, PKDREJ, PKNOX2, PLA2G4A, PLA2G4F, PLA2G6, PLAGL1, PLCE1, PLCG2, PLCH1, PLCL1, PLD1, PLEKHA4, PLEKHA6, PLEKHA8, PLEKHG1, PLEKHO1, PLK2, PLOD2, PLPP4, PLSCR4, PLXDC2, PLXNA4, PMEL, PMP22, PMS2, PNCK, PNPLA5, POLG2, POLR3G, POLR3GL, POM121L2, POU6F1, PPIL6, PPM1E, PPM1H, PPM1J, PPOX, PPP1R3G, PPP2R2B, PPP2R2C, PRAG1, PRDM8, PRICKLE2, PRKAR2B, PRODH, PROM2, PRPH, PRR14L, PRR15L, PRR16, PRR19, PRR22, PRRG2, PRRT1, PRRT4, PRSS8, PRUNE2, PSAT1, PSD2, PSG1, PSG4, PSG5, PSG6, PSG9, PSMB10, PSMG3, PSPH, PSTK, PSTPIP1, PTDSS1, PTGS1, PTGS2, PTHLH, PTP4A3, PTPRH, PTPRZ1, PXK, PYCR1, PYY, QTGAL, R3HDM2, RAB17, RAB19, RAB28, RAC2, RAC3, RAD21L1, RADIL, RADX, RAET1G, RAET1L, RAI14, RAMP1, RAPGEF3, RASA4, RASA4B, RASD1, RASD2, RASGEF1B, RASGRF1, RASGRF2, RASGRP3, RASL10A, RASSF10, RBAK, RBM20, RBM4B, RBMS3, RBP7, RCAN1, RDM1, RECQL5, RELN, REP15, RET, RFPL3, RFTN1, RGL1, RGS11, RGS17, RGS5, RGS9, RHCE, RHCG, RHEBL1, RHOBTB1, RHOBTB3, RIMBP2, RIN2, RIOX1, RMND1, RNASE7, RNASET2, RND3, RNF150, RNF175, RNF212, RNF216, RNF224, RNF227, RNFT1, ROBO4, ROR1, RORB, ROS1, RPA3, RPL38, RPL41, RPTN, RRAGD, RSAD2, RSPH3, RTKN2, RTN1, RTP3, RUMY1, RUMY2, RUMY3, RUMY4, RUNDC3A, RXRG, RYR3, S100A8, S100A9, S100P, SACK1A, SALL2, SALL4, SAMD11, SAMD5, SATB1, SATB2, SAXO4, SAXO5, SCARF2, SCCPDH, SCGB3A2, SCN1B, SCN3A, SCNN1A, SCNN1B, SCNN1G, SCUBE1, SDCBP2, SEL1L3, SEMA3C, SEMA6A, SEPTIN3, SEPTIN4, SERPINB1, SERPINB3, SERPINB4, SERPINF1, SERPINI1, SERTAD4, SESN2, SESTD1, SETBP1, SFI1, SFTPD, SH2D3C, SH3BP1, SH3BP2, SH3TC1, SH3TC2, SHANK1, SHISA8, SHISAL1, SHOC1, SHOX2, SIAH2, SIPA1L1, SIRPB2, SLC12A2, SLC12A3, SLC13A4, SLC15A2, SLC15A3, SLC16A2, SLC16A3, SLC16A5, SLC16A7, SLC1A3, SLC22A17, SLC22A2, SLC22A3, SLC25A21, SLC25A27, SLC25A45, SLC25A48, SLC29A2, SLC29A3, SLC29A4, SLC2A13, SLC2A4, SLC34A3, SLC35E4, SLC38A4, SLC39A1, SLC43A1, SLC43A3, SLC45A1, SLC45A3, SLC47A1, SLC47A2, SLC4A11, SLC4A5, SLC5A4, SLC5A5, SLC6A12, SLC6A15, SLC6A2, SLC7A1, SLC7A11, SLC7A4, SLC7A7, SLC9A2, SLCO4A1, SLFN12, SLFN12L, SLPI, SLURP1, SMAD6, SMAD7, SMC1B, SMIM10L2A, SMIM32, SMN1, SMOC1, SMOC2, SNAP25, SNCA, SNCB, SNCG, SNX10, SNX15, SOAT2, SOBP, SOCS3, SOST, SOX2, SOX5, SP6, SP8, SP9, SPATA17, SPATA31H1, SPESP1, SPINK6, SPMIP4, SPNS2, SPOCK2, SPOCK3, SPP2, SPRR1A, SPRR1B, SPRR2D, SPRR2E, SPRR3, SPRR4, SPRY3, SPSB3, SPTLC3, SRPX, SRPX2, SRRM3, SSTR2, SSUH2, ST3GAL1, ST3GAL3, ST8SIA4, STAC3, STC2, STK31, STOX1, STRADA, STS, STYXL2, SULT1C2, SULT4A1, SUMF2, SUN1, SUN3, SUSD2, SYCP2, SYK, SYNDIG1L, SYNE2, SYNE3, SYNGR2, SYNGR3, SYNM, SYT11, SYT12, SYT16, SYT3, SYT6, SYTL2, SYTL3, TACR1, TAS1R3, TAS2R19, TBC1D10C, TBC1D23, TBCD, TBX19, TBX2, TBX20, TBX4, TBX6, TCEA3, TCHH, TCTA, TCTN1, TDRD5, TEK, TEKT1, TEKT2, TENT5B, TEX15, TEX19, TFB1M, TG, TGFB2, TGFBI, TGFBR2, TGM5, TH, THAP2, THBS2, THBS4, THRB, TIAM2, TIGD2, TIMP3, TIPARP, TLCD3B, TLX1, TMC1, TMC4, TMC6, TMC8, TMEFF1, TMEM106B, TMEM116, TMEM121B, TMEM125, TMEM128, TMEM139, TMEM175, TMEM198, TMEM205, TMEM217, TMEM225B, TMEM231, TMEM38A, TMEM63C, TMEM74, TMEM74B, TMEM92, TMPRSS13, TMPRSS3, TMPRSS4, TMSB10, TMT1A, TNFRSF18, TNFRSF21, TNFSF13, TNFSF15, TNIP2, TNNI3, TNNT3, TOE1, TOMM7, TOP3B, TOR4A, TP53I3, TPM1, TRABD2A, TRABD2B, TREM2, TREX2, TRHDE, TRIB3, TRIM22, TRIM54, TRIM6, TRIM71, TRIML2, TRMT9B, TRPM6, TRPV3, TRPV4, TRPV6, TSC22D3, TSKS, TSPAN13, TSPAN18, TSPOAP1, TTC28, TTC39A, TTLL1, TTLL11, TTLL6, TTYH1, TTYH3, TUBB4A, TUBB8, TUBE1, TULP1, TWIST1, U2SURP, UBA7, UBL3, ULBP1, ULBP2, UNC13D, UPP1, USP17L1, USP42, VASN, VCAN, VEGFD, VGF, VGLL1, VGLL3, VIM, VIT, VMO1, VMP1, VSNL1, VWC2, WARS1, WDR19, WDR27, WDR31, WFDC5, WFIKKN1, WFS1, WIPF3, WIPI1, WNT10B, WNT11, WNT5A, WSCD2, XAF1, XBP1, XDH, XKR5, XKRX, XPNPEP3, XTBD1, XYLT2, ZBED1, ZBED2, ZBTB1, ZBTB7C, ZC3H12D, ZC3H6, ZCRB1, ZDHHC21, ZDHHC23, ZDHHC4, ZEB1, ZFHX4, ZFP92, ZG16, ZKSCAN3, ZMAT5, ZNF12, ZNF25, ZNF367, ZNF423, ZNF428, ZNF467, ZNF488, ZNF516, ZNF518B, ZNF555, ZNF575, ZNF581, ZNF605, ZNF608, ZNF775, ZNF843
